Paper: PMC12733843
Source: Rummagene, which extracts columns of genes from supplementary tables. Genes are given as human symbols even where the study used another organism, and not in the table's order.

Column: ijms-26-12144.nxml-Table_1-Gene_Symbol
Genes (11): CDK1 CCND1 STING1 NFKB1 SIRT1 PCNA BRD2 DNMT1 BRD4 BRD3 DNMT3A
